Paper: PMC9646482 (part 1 of 2)
Gene lists read by software from the paper's tables and supplementary files (Rummagene). Names were converted to human gene symbols, whatever the organism studied; row order is not kept.

Column: mmc17.xlsx-ST17_obs-assoc-HUNT-Unnamed_2; mmc18.xlsx-ST18_triangulation-Unnamed_2
Caption: which included ACE level on COPD, AIF1 level on HF, and SERPINF1 on stroke (**Table S17**)  Table S17. Observational associations of the 16 protein-disease pairs that had been prioritized in trans-ancestry comparison, related to STAR Methods
Genes (16): ABO ACE AIF1 B4GALT6 CD109 CD248 ECM1 ERAP1 F11 F7 IL7R KLKB1 LY75 SERPINE2 SERPINF1 TNFSF12

Column: main.nxml--DrugBank_information
Caption: the 16 prioritized protein-disease pairs using the OpenTargets42 and DrugBank43 database. As summarized in **Table 2**  Drug target validation and repurposing opportunities, related to STAR MethodsGeneACEF7AIF1F11KLKB1ERAP1TNFSF12IL7R
Genes (8): ACE AIF1 ERAP1 F11 F7 IL7R KLKB1 TNFSF12

Column: mmc13.xlsx-ST13A_EA-specific-regions-Unnamed_15
Caption: regions with European-specific pQTLs and 235 proteins within regions with African-specific pQTLs (situation 4; **Tables S13**)  Table S13. European/African-specific pQTLs identified in the non-shared protein regions, related to STAR Methods
Genes (228): ACAA1 ACAN ACBD6 ACTN1 ADAMTSL1 ADAMTSL2 ADGRG1 ADM ADSL AGER AK2 AKR1C3 ALDH6A1 AMBP AMPD2 ANGPT2 ANGPTL1 ANGPTL4 ANPEP ANXA2 ANXA5 ANXA7 AP2A2 APCS APEX1 APMAP APOC3 ASL ATF6B BCAM BCAT2 BIN1 BLVRB BOLA3 C1QTNF3 C1RL C1S C3 CALCB CCL19 CCT5 CD200R1 CEMIP2 CES1 CHGA CHMP2A CHRDL2 CHST15 CLINT1 COL9A1 COLEC10 CP CR2 CRISPLD2 CRKL CRLF1 CRYBB1 CTSA CX3CL1 DCTD DDOST DECR1 DLD DNAJB4 DNAJC17 DOK2 DSCAM DSCAML1 ECH1 ECI1 EDDM3A EFNA4 EFNB2 EGFLAM EIF2S1 EIF4B ENPP6 ENTPD1 ERBB3 ERLEC1 ESM1 F2 FAM171B FBLN5 FCMR FGF2 FGF23 FGFR3 FH FKBP14 FKBP4 FLII FLT4 G3BP2 GKN2 GLRX GLRX2 GNRH2 GPT HAPLN1 HINT1 HK3 HMBS HSPA13 HSPA1A IGFBP2 IGFBPL1 IGSF8 IL10RB IL15RA IL17B IL2RA IL2RB IL7R IMPA1 IRAG1 JAG1 JAM2 JAM3 JUND KLK15 KNG1 KPNA6 KRT1 LARGE1 LGR5 LMAN2 LRPAP1 LTA4H LTBP4 LYN LYPD3 LYVE1 MANF MASP1 MCL1 MFNG MGAT4C MMP8 MSMP MTAP MTIF3 MUC16 MYO6 NCAN NCR1 NDST1 NEK7 NETO1 NLGN2 NMRAL1 NMT2 NNMT NOG NPPB NTF3 OAS1 OPRPN OVCA2 P4HB PCDH10 PGP PIANP PIN1 PLAT PLCG1 PLCG2 PPIL1 PPP1R1A PRKCSH PRSS1 PRXL2A PSAPL1 PSG1 PSG7 PTPRS QSOX2 RAB5A RBM17 RCN3 REN RGS10 RIDA RRM2B RSPO4 S100A12 S100A14 S100A16 SCGB3A1 SELENOM SEMA3C SERPINA3 SERPINB5 SH3BP2 SHC1 SMPDL3A SNX1 SPINK1 SPSB1 STAT1 STMN1 STX7 TAGLN2 TALDO1 TBL2 TFPI THBS2 TLL1 TNFRSF6B TNFSF13B TNFSF14 TNR TRIM3 TXNRD1 TYRO3 UBE2F ULBP3 UST VASN VAV1 VEGFC VTA1 VTI1B WFDC2 WFDC5 WIF1 XCL2 YWHAZ

Column: mmc13.xlsx-ST13B_AA-specific-regions-Unnamed_13
Genes (230): AARS1 ABHD10 ACADVL ACAT2 ADH1B ADH4 AIP ALDH1A1 ALKBH3 ANGPT1 APOB APOE ARFIP1 ARHGDIB ARHGEF25 ARSB ASRGL1 ATOX1 AZGP1 B3GLCT B3GNT8 BAG1 BDNF BMP10 BPIFA2 BTC BTNL8 C1orf56 CAB39 CAPN3 CAPZA1 CARD9 CBLN1 CCL11 CCL27 CCT8 CD244 CD86 CD93 CDKN2D CELA2A CHRD CKMT1A CLN5 CLU CNN1 CNP CNPY3 COL3A1 CRAT CRIM1 CST6 DCLK1 DCTPP1 DCXR DDC DECR2 DLK2 DNAJB12 DNAJC30 DNASE2B DUSP3 DUT EDIL3 EHMT2 EIF1AD EIF2B1 EIF4H EIF5A ENPP2 ERN1 FAP FGFR1 FIS1 FKBP7 FYN GALNT13 GATM GCDH GGA1 GNGT2 GNMT GNS GOLM2 GP5 GPC6 GSN GSTK1 HEXIM1 HNRNPAB HPCAL1 HRAS HS6ST3 HSPB6 HTATIP2 HTRA2 IFI16 IGFBP1 IGFBP6 IL17RB IL18RAP INHBC INSR IRAK4 ISOC1 IST1 IVD JTB LANCL2 LCN2 LDHB LEAP2 LHB LOXL3 LPO LRP10 LRRTM2 LRTM1 LY86 LZIC MAPK9 MAPKAPK3 MAPRE2 MARCKSL1 MDK MFAP2 MOB1B MOG MXRA8 NAE1 NDRG3 NEU1 NOTUM NPPA NT5C2 NT5M NUDC NUDCD3 OLFML3 OMD OPCML OSMR OSTM1 PAFAH1B3 PAFAH2 PCBD1 PCNP PDGFA PDGFD PDGFRA PDIA6 PEAR1 PGAM2 PI3 PIGR PKM PLA2G12B PLD3 PLEKHA7 PMEL PMVK PPBP PPIH PRDX3 PRPSAP2 PRSS3 PSG5 PSG9 PSMD9 PTGDS PXYLP1 PYY RAB1A RAD23B RANBP3 RBP4 RFK RPE RPN1 S100A2 S100A9 SAT2 SCGN SCO2 SDF2 SERPINC1 SERPIND1 SHMT2 SIAE SNCA SNTB1 SPINK9 SRI ST13 STAMBP STC1 SUGT1 SULT1A3 SUMO2 SYK TAC1 TACO1 TBC1D5 TEC TF TGFB3 TGM2 TIE1 TIMD4 TMEM106B TNFAIP3 TNFRSF10D TPST1 TSG101 TSSC4 TWSG1 UBE2I UBE2N USP8 VASP VCAM1 VEGFA VPS26A VPS4A WFIKKN1 XRCC4 YWHAG YWHAH ZG16 ZYX

Column: mmc2.xlsx-ST1A_pQTL-ARIC-Euro-Unnamed_15
Caption: the discovery MR analysis, 6,144 conditionally independent pQTLs of 1,310 proteins in 7,213 Europeans (**Table S1**)  Table S1. European pQTLs selected as genetic instruments for the discovery proteome-wide Mendelian randomization and data processing summary, related to STAR Methods
Genes (1264): A1BG A4GALT AASDHPPT ABO ACAA1 ACAN ACBD6 ACE ACOT13 ACP1 ACP5 ACP6 ACTN1 ACVRL1 ACY1 ACYP2 ADA2 ADAM22 ADAM23 ADAMTS13 ADAMTS5 ADAMTSL1 ADAMTSL2 ADGRE2 ADGRF5 ADGRG1 ADH1A ADH1C ADH5 ADH6 ADH7 ADIPOQ ADM ADPRS ADSL ADSS1 AFM AGER AGFG1 AGRN AGRP AGT AHSG AIDA AIF1 AIF1L AK1 AK2 AKR1A1 AKR1B1 AKR1C3 AKR1C4 AKR7A2 AKR7A3 ALAD ALCAM ALDH3A1 ALDH6A1 ALDOC ALPG ALPP AMBP AMIGO2 AMPD2 AMY1A AMY2A AMY2B ANG ANGPT2 ANGPTL1 ANGPTL3 ANGPTL4 ANPEP ANTXR2 ANXA1 ANXA11 ANXA2 ANXA4 ANXA5 ANXA7 AOC1 AP1G2 AP2A2 APCS APEX1 APLP2 APMAP APOA4 APOA5 APOBEC3G APOC1 APOC3 APOF APOH APOL1 APOL3 APOM APP APRT ARHGAP25 ARHGAP45 ARL3 ARRB1 ARSK ART3 ART4 AS3MT ASAH2 ASGR1 ASIP ASL ASPH ASPN ATF6B ATP1B2 ATRN ATXN3 B3GAT3 B3GNT2 B4GALT1 B4GALT2 B4GALT6 BCAM BCAN BCAT2 BCHE BDH2 BIN1 BLVRA BLVRB BMP1 BMPER BOC BOLA1 BOLA3 BPI BPIFB1 BPNT1 BPNT2 BST1 BTD BTN3A3 C11orf68 C1QC C1QL1 C1QTNF3 C1QTNF5 C1QTNF9 C1RL C1S C2 C3 C4BPA C5 C6 C7 C8G C9 CA1 CA10 CA11 CA13 CA3 CA6 CACNA2D3 CACYBP CADM1 CADM2 CALCB CALCOCO2 CAMP CAPG CAPN2 CARS1 CASP3 CAT CBL CBLN4 CBR1 CBR3 CCDC126 CCDC134 CCL14 CCL15 CCL16 CCL17 CCL18 CCL19 CCL21 CCL22 CCL23 CCL25 CCL3 CCL3L1 CCL5 CCL7 CCL8 CCN4 CCN5 CCT5 CD109 CD14 CD177 CD200 CD200R1 CD209 CD248 CD274 CD300A CD300C CD33 CD36 CD46 CD48 CD55 CD58 CD59 CD5L CD68 CD8A CDCP1 CDH17 CDHR5 CDNF CDON CEL CEMIP2 CES1 CFB CFD CFH CFHR1 CFHR2 CFHR4 CFHR5 CFI CHAD CHGA CHI3L1 CHIT1 CHKB CHL1 CHMP2A CHMP2B CHRDL2 CHST11 CHST12 CHST15 CHST4 CHST9 CILP2 CLEC11A CLEC12A CLEC1B CLEC3B CLEC4G CLIC4 CLIC5 CLINT1 CLMP CLPS CLSTN1 CLSTN2 CMPK1 CNDP1 CNRIP1 CNTFR CNTN1 CNTN2 CNTN4 CNTN5 CNTNAP2 COCH COL11A2 COL15A1 COL18A1 COL2A1 COL6A1 COL6A2 COL6A3 COL9A1 COLEC10 COLEC11 COLEC12 COLGALT1 COMP CP CPA4 CPB1 CPB2 CPM CPN2 CPNE1 CPOX CPQ CPXM1 CR1 CR2 CRABP2 CREB3L4 CRELD1 CRHBP CRIPTO CRISP2 CRISPLD2 CRK CRKL CRLF1 CROT CRP CRTAC1 CRTAM CRYBB1 CRYZ CSF1R CSF2RB CSK CST1 CST2 CST3 CST4 CST5 CST7 CTRB1 CTRB2 CTSA CTSB CTSE CTSF CTSH CTSO CTSS CTSV CTSZ CX3CL1 CXCL1 CXCL11 CXCL12 CXCL16 CXCL6 CYB5D2 CYB5R2 DAPP1 DARS1 DARS2 DBI DCN DCTD DDOST DDX19A DDX19B DECR1 DEF6 DEFB1 DKK1 DKK3 DLD DLK1 DLL1 DNAJA4 DNAJB11 DNAJB4 DNAJC10 DNAJC17 DNER DOK2 DPEP1 DPEP2 DPP7 DPT DPY30 DSC2 DSCAM DSCAML1 DSG2 DTD1 DTD2 DTYMK DUSP28 DYNLL2 EBI3 ECH1 ECI1 ECI2 ECM1 EDAR EDDM3A EFEMP1 EFNA4 EFNA5 EFNB2 EGF EGFLAM EGFR EIF2S1 EIF4B ELANE EMILIN3 ENG ENGASE ENO2 ENO3 ENPEP ENPP5 ENPP6 ENPP7 ENTPD1 ENTPD5 ENTPD6 EPHA1 EPHA10 EPHA2 EPHA4 EPHA5 EPHB1 EPHB2 EPHB4 EPHB6 ERAP1 ERAP2 ERBB3 ERLEC1 ESAM ESD ESM1 EVL F10 F11 F13B F2 F5 F7 FABP1 FABP2 FAH FAHD1 FAIM FAM151A FAM171B FAM177A1 FAM20A FAM20B FAM3B FAM3D FAS FASN FBLN1 FBLN5 FBP1 FCER2 FCGR2A FCGR2B FCGR3A FCGR3B FCMR FCN1 FCN2 FCN3 FCRL1 FCRL3 FCRL4 FCRL6 FCRLB FER FETUB FGF2 FGF23 FGF7 FGFBP3 FGFR3 FGG FGL1 FH FHIT FJX1 FKBP14 FKBP1B FKBP4 FLII FLRT2 FLRT3 FLT4 FMOD FN1 FOLR2 FOLR3 FRZB FSTL1 FUT3 FUT5 FUT8 G3BP2 GAA GABARAPL2 GALNT16 GAS1 GAS6 GBP1 GC GCA GCLM GDF15 GDI2 GFRA1 GFRA2 GFRAL GGH GHR GKN2 GLCE GLIPR2 GLRX GLRX2 GLTPD2 GM2A GMFG GMPR GMPR2 GNLY GNPNAT1 GNPTG GNRH2 GOLM1 GP1BA GP6 GPC1 GPC5 GPD1 GPNMB GPT GPX7 GRAMD1C GREM1 GREM2 GRHPR GRN GSN GSR GSS GSTA1 GSTM1 GSTM3 GSTM4 GSTO1 GSTP1 GSTZ1 GUK1 GUSB GXYLT1 GZMK H6PD HADH HAGH HAPLN1 HAPLN4 HARS1 HAVCR1 HAVCR2 HBZ HDGF HDHD2 HEBP1 HEXB HGFAC HIBCH HINT1 HK2 HK3 HLA-DQA2 HMBS HP HPGDS HRG HS3ST3B1 HS6ST1 HSP90B1 HSPA13 HSPA1A HSPB1 HSPG2 HTATIP2 HTN3 HTRA1 HYAL1 ICAM1 ICAM4 ICAM5 ICOSLG IDH1 IDI2 IDUA IFNAR1 IFNLR1 IGDCC4 IGF1R IGF2R IGFALS IGFBP2 IGFBP3 IGFBP7 IGFBPL1 IGFLR1 IGLL1 IGLON5 IGSF3 IGSF8 IL10RB IL11RA IL12B IL15RA IL16 IL17B IL17RA IL17RD IL18BP IL18R1 IL1R1 IL1R2 IL1RAP IL1RN IL20RA IL22RA2 IL23R IL27RA IL2RA IL2RB IL33R IL36R IL5RA IL6R IL6ST IL7R IMPA1 INHBB INHBC INPP5B IRAG1 IRF3 ISG15 ISLR2 ITIH1 ITIH2 ITIH3 ITIH4 ITIH5 ITLN1 ITPA JAG1 JAM2 JAM3 JUND KDR KIAA1549L KIFBP KIR2DL3 KIR2DL4 KIRREL2 KL KLB KLK10 KLK11 KLK13 KLK14 KLK15 KLK7 KLK8 KLKB1 KNG1 KPNA6 KREMEN1 KRT1 KYNU LAG3 LAMC2 LANCL1 LAP3 LARGE1 LAYN LBP LCT LDHA LDLRAP1 LECT2 LEFTY2 LEPR LGALS2 LGALS3 LGALS3BP LGALS4 LGALS9 LGALSL LGMN LGR5 LIFR LILRA2 LILRA4 LILRA5 LILRA6 LILRB1 LILRB2 LILRB3 LILRB5 LINGO1 LIPN LMAN2 LRIG1 LRIG3 LRP11 LRP4 LRP8 LRPAP1 LRRC15 LRRC32 LRRC4C LSAMP LTA4H LTBP4 LUM LY75 LY9 LYN LYPD3 LYVE1 MAN1A2 MAN1C1 MAN2B2 MANBA MANEA MANF MANSC1 MANSC4 MAPK12 MAPK3 MAPKAPK2 MAPRE1 MASP1 MATN2 MATN3 MATN4 MAX MBL2 MCL1 MDGA1 MDGA2 MDH2 MESD MET METTL24 MFAP4 MFGE8 MFNG MGAT4B MGAT4C MGP MIA MICA MICB MIF MINPP1 MLN MMAB MMP1 MMP10 MMP12 MMP19 MMP2 MMP7 MMP8 MMP9 MPO MRC1 MRC2 MSMB MSMP MSR1 MST1 MTAP MTHFD1 MTHFS MTHFSD MTIF3 MUC16 MX1 MXRA7 MYO6 MYOC NAAA NAGK NAGLU NAGPA NANS NAP1L4 NAPA NAPG NAXE NBL1 NCAM1 NCAM2 NCAN NCF1 NCK2 NCR1 NCR3 NDST1 NEGR1 NEK7 NELL1 NEO1 NETO1 NFASC NID1 NID2 NIT2 NLGN1 NLGN2 NME2 NME4 NMRAL1 NMT2 NNMT NOG NOTCH1 NOTCH3 NPL NPNT NPPB NPTX1 NPTX2 NPTXR NPW NQO1 NQO2 NRCAM NRP1 NRP2 NSFL1C NT5C NT5C3A NT5E NTF3 NTM NTN1 NTN4 NTNG1 NTRK2 NTRK3 NUCB1 NUDT2 NUDT9 OAF OAS1 OBP2B OGN OLA1 OLFM1 OLFM2 OPRPN OVCA2 OXT P4HB PAK4 PAM PARK7 PCDH10 PCDH9 PCOLCE PCOLCE2 PCSK1 PCSK7 PCSK9 PCYOX1 PDCD1LG2 PDCD5 PDCD6 PDCD6IP PDE5A PDGFD PDGFRB PDGFRL PDHX PDIA5 PDLIM1 PDXK PEAR1 PEBP1 PENK PF4 PGD PGLS PGLYRP1 PGLYRP2 PGLYRP3 PGM1 PGP PHPT1 PIANP PILRA PIN1 PIP PIP4K2A PKDCC PLA2G2A PLA2G7 PLA2R1 PLAT PLAU PLAUR PLCG1 PLCG2 PLEK PLG PLOD3 PLTP PLXNA1 PLXNA4 PLXNB2 PLXNC1 PLXND1 PMM2 PNKP PNLIPRP1 PNLIPRP2 PNP POFUT1 POFUT3 POGLUT1 POGLUT3 POMGNT2 POSTN PPCS PPIA PPIC PPID PPIE PPIL1 PPM1A PPME1 PPP1R1A PPP2R5A PPT1 PRCP PRDX1 PRDX6 PREP PRG3 PRKCA PRKCB PRKCSH PROC PROK2 PROS1 PRSS1 PRSS2 PRSS22 PRSS57 PRTN3 PRXL2A PSAP PSAPL1 PSAT1 PSG1 PSG3 PSG4 PSG7 PSMB1 PSMB4 PSME2 PTGFRN PTGR1 PTK7 PTN PTPRJ PTPRS PTPRU PXDN PYGL QDPR QPCT QPCTL QSOX2 RAB21 RAB5A RAB6B RAC1 RARRES1 RARRES2 RBM17 RBP7 RCN3 RDX RECQL REG1A REG1B REG3A REG3G REG4 REN RET RETN RGMA RGMB RGS10 RHOC RIDA RMDN1 RNASE1 RNASE2 RNASE3 RNASE4 RNASE6 RNASET2 RNPEP ROBO1 ROR1 ROR2 RPIA RRM2B RSPO1 RSPO3 RSPO4 RTN4R RTP4 S100A12 S100A14 S100A16 S100A4 S100A6 S100A7 SAA1 SAA2 SAA4 SAR1A SBDS SCARA5 SCARF1 SCARF2 SCG3 SCGB3A1 SCUBE1 SECTM1 SELENOM SELENOW SELL SELP SELPLG SEMA3C SEMA3E SEMA3G SEMA4A SEMA4D SEMA5A SEMA6A SEMA6B SEMA7A SERPINA1 SERPINA10 SERPINA11 SERPINA12 SERPINA3 SERPINA4 SERPINA5 SERPINA9 SERPINB1 SERPINB13 SERPINB5 SERPINB8 SERPINE1 SERPINE2 SERPINF1 SERPINF2 SERPING1 SERPINH1 SEZ6L SFRP1 SFRP4 SFTPB SFTPD SH3BGRL2 SH3BGRL3 SH3BP2 SH3GLB2 SHANK3 SHBG SHC1 SHH SHMT1 SIGLEC12 SIGLEC14 SIGLEC15 SIGLEC5 SIGLEC6 SIGLEC7 SIGLEC9 SIRPA SIRPB1 SIRPG SLAMF6 SLAMF7 SLIT2 SLITRK3 SLITRK5 SLITRK6 SLPI SMAP1 SMOC1 SMOC2 SMPD1 SMPDL3A SNUPN SNX1 SNX8 SOD3 SORD SPARC SPARCL1 SPATA20 SPHK1 SPINK1 SPINK2 SPINK4 SPINK5 SPINK6 SPINK7 SPINT1 SPINT2 SPINT3 SPOCK2 SPOCK3 SPON1 SPON2 SPP1 SPSB1 SRA1 SRGN SRL ST3GAL1 ST3GAL6 ST6GALNAC6 ST8SIA6 STARD5 STAT1 STAT3 STMN1 STX7 STX8 SVEP1 SWAP70 TAFA5 TAGLN2 TALDO1 TAPBP TAPBPL TARS1 TAX1BP3 TBCB TBCE TBL2 TCEA1 TCEA2 TCN1 TCN2 TEK TESC TFF1 TFF2 TFPI TFPI2 TGFBI TGFBR3 THBS2 THBS4 THG1L THSD1 TIMP3 TIMP4 TINAGL1 TIRAP TLL1 TLR1 TLR3 TMEFF1 TMEM132A TMEM132B TMEM132C TMEM132D TMEM190 TNC TNFAIP6 TNFAIP8 TNFRSF11B TNFRSF17 TNFRSF1A TNFRSF1B TNFRSF21 TNFRSF6B TNFSF12 TNFSF13B TNFSF14 TNFSF15 TNFSF8 TNR TNXB TP53I3 TPI1 TPP1 TPSAB1 TPSB2 TPST2 TPT1 TREM1 TREM2 TREML2 TRIL TRIM3 TRIP10 TSTD1 TXNDC12 TXNDC15 TXNDC5 TXNL4B TXNRD1 TYMP TYRO3 UBASH3B UBE2F UCMA UGDH UGT1A1 UGT1A6 ULBP3 UNC45A UNC5B UNC5C UNC5D UPP1 UROD UROS USP15 UST UXS1 VASN VAV1 VEGFC VIT VNN2 VOPP1 VSIR VTA1 VTI1B VWA1 VWA2 VWC2 WARS1 WFDC1 WFDC2 WFDC5 WFIKKN2 WIF1 XCL2 XPNPEP1 XXYLT1 YWHAB YWHAZ ZFAND1

Column: mmc10.xlsx-ST10A_MR-rep-EA-FDR-Unnamed_2
Caption: MR evidence (FDR < 0.05 in validation analysis) in European and African ancestries, respectively (**Tables S10**)  Table S10. Protein-disease associations passed FDR < 0.05 but with evidence of horizontal pleiotropy in European/African ancestry, related to STAR Methods
Genes (18): CD109 CPA4 ECM1 ERAP1 F11 F5 FCRL4 IL1R1 IL36R KLKB1 LAMC2 MANBA PLXNB2 PROC RARRES1 SCARA5 SERPINE2 TNFSF12

Column: mmc6.xlsx-ST5_pQTL-AASK-Unnamed_2
Caption: from the African American Study of Kidney Disease and Hypertension Cohort Study (AASK) cohort (**Table S5**)  Table S5. The African pQTLs selected as genetic instruments for the replication Mendelian randomization, related to STAR Methods
Genes (286): A4GALT ABO ACADVL ACE ACP5 ACY1 ADA2 ADH4 ADH5 AIF1 ALDH3A1 AMY1A AMY2B ANGPTL3 ANTXR2 APOA4 APOL1 APOM ARFIP1 ARL3 ARSB ART3 ART4 ATRN ATXN3 B4GALT6 BCHE BMP10 BPI BPNT1 C5 C7 C9 CA10 CA3 CAPG CAPN3 CARD9 CAT CBR1 CBR3 CCDC126 CCDC134 CCL14 CCL23 CCN4 CD14 CD248 CD274 CD36 CELA2A CFB CFH CFHR5 CHIT1 CKMT1A CLEC3B CLEC4G CLIC4 CLIC5 CLU CNRIP1 CNTN1 COCH COMP CPA4 CPM CPOX CPXM1 CR1 CRHBP CRISP2 CRP CST6 CST7 DCLK1 DKK1 DKK3 DLK1 DPEP2 DTD1 DTD2 DUSP28 EFEMP1 EIF1AD EIF5A ENGASE ENPP5 EPHA2 EPHA5 F10 F7 FABP2 FAM151A FAM3B FAM3D FAP FBP1 FCER2 FCN1 FCRL1 FCRL4 FETUB FIS1 FKBP1B FLRT3 GCA GDI2 GFRA1 GFRA2 GFRAL GGA1 GGH GHR GM2A GNPNAT1 GNS GOLM2 GP1BA GP6 GPC1 GPNMB GREM1 GREM2 GSR GSS GZMK HAGH HIBCH HS6ST1 HTATIP2 IGF2R IGFALS IL11RA IL17RA IL18R1 IL18RAP IL22RA2 IL33R IRF3 KIAA1549L KLB KLKB1 LAP3 LAYN LDLRAP1 LEFTY2 LGALS2 LGALS3 LINGO1 LIPN LOXL3 LRP10 LRP11 LRP8 LRRC15 LY75 LY9 MANEA MANSC1 MAPK9 MAPKAPK3 MATN4 MESD MET METTL24 MGAT4B MGP MIA MIF MMP19 MMP2 MTHFD1 MTHFSD MX1 MXRA7 NAP1L4 NBL1 NCF1 NCK2 NEO1 NIT2 NME2 NPTX1 NPTXR NQO1 NQO2 NRP2 NT5E NTM NTN4 NTRK3 NUDT9 OBP2B OPCML PAFAH1B3 PAK4 PCDH9 PCOLCE PCSK1 PDE5A PDGFRB PDLIM1 PDXK PEBP1 PGD PGLYRP2 PKDCC PKM PLA2G7 PLAUR PLOD3 PLXNC1 PNLIPRP1 PNP POMGNT2 POSTN PPIC PPIH PPME1 PPP2R5A PROC PRPSAP2 PRSS22 PTGFRN PXDN PYGL RGMB RHOC RNASE6 RNPEP SAT2 SCARA5 SCARF2 SEMA3E SEMA4A SEMA5A SERPINA3 SERPINA9 SERPINE2 SERPINF1 SERPINH1 SEZ6L SH3GLB2 SIRPA SLAMF7 SMOC2 SMPD1 SNTB1 SNX8 SORD SPHK1 SPINK4 SRA1 SRI ST13 SUGT1 TACO1 TARS1 TAX1BP3 TBCB TCN1 TF TFF2 TFPI2 TGFBI TIMP3 TIRAP TLR3 TMEFF1 TMEM106B TNFRSF17 TNFRSF1B TNFSF8 TPI1 TPT1 TREML2 TSG101 TXNDC12 TXNL4B UBASH3B UGT1A1 UNC5D VPS4A VWA2 XPNPEP1

Column: mmc7.xlsx-ST7A_MR-EA_FDR-Unnamed_2
Caption: in African ancestry were therefore considered as candidate protein-disease pairs in the discovery analysis (**Tables S7**)  Table S7. Protein-disease associations passed FDR < 0.05/p < 0.05 and pleiotropy test in European ancestry, related to STAR Methods
Genes (46): ABO AGER APOL3 CD109 CPA4 DEF6 DNAJB4 ECM1 ENTPD6 ERAP1 F11 F2 F5 FCRL4 FGG GSS IL1R1 IL2RB IL36R IL6R INHBC KLKB1 LAMC2 LILRB2 LRP4 LRRC32 MANBA MAPRE1 MDGA1 MYOC PLCG2 PLEK PLXNB2 PLXND1 PROC PROS1 RARRES1 SCARA5 SERPINE2 SNUPN TAPBP TLR1 TNFSF12 TNFSF15 TNFSF8 XPNPEP1

Column: mmc7.xlsx-ST7B_MR-EA_P-Unnamed_2
Genes (547): A1BG A4GALT AASDHPPT ABO ACAN ACE ACP1 ACP6 ACVRL1 ADAM23 ADAMTSL1 ADAMTSL2 ADGRE2 ADH1C ADH5 ADH6 AGER AGFG1 AGRN AGRP AIF1 AK2 AMY2A ANGPTL1 ANGPTL3 ANPEP ANXA11 ANXA2 ANXA4 ANXA7 AOC1 AP1G2 APOC3 APOF APOH APOL3 APP ARHGAP45 AS3MT ASAH2 ASIP ASPN ATF6B ATP1B2 ATRN BCAM BCAT2 BDH2 BIN1 BLVRB BPI BTN3A3 C1QC C1QL1 C1QTNF5 C1S C2 C3 C7 C9 CA1 CA11 CA13 CACNA2D3 CACYBP CADM2 CALCB CALCOCO2 CAPN2 CASP3 CBL CBLN4 CBR1 CCDC126 CCDC134 CCL16 CCL17 CCL19 CCL21 CCL22 CCL5 CCN4 CD109 CD14 CD200 CD200R1 CD274 CD33 CD46 CD55 CD58 CD59 CD68 CDON CFH CFHR4 CFHR5 CFI CHGA CHIT1 CHKB CHL1 CHMP2A CHMP2B CHRDL2 CHST12 CHST15 CHST4 CLEC11A CLEC1B CLEC3B CLIC4 CLMP CLPS CLSTN1 CNRIP1 CNTFR COL18A1 COL2A1 COL6A2 COL9A1 COLEC10 COLEC11 COLEC12 COLGALT1 COMP CPB2 CPNE1 CPXM1 CR1 CRABP2 CREB3L4 CRELD1 CRHBP CRK CROT CRTAC1 CRYBB1 CRYZ CSK CST4 CTSA CTSS CTSZ CXCL1 CYB5D2 DAPP1 DCN DDX19B DEF6 DEFB1 DKK3 DLD DLK1 DNAJC10 DNAJC17 DOK2 DPP7 DPT DSC2 ECH1 ECI1 ECI2 ECM1 EFEMP1 EFNA4 EFNB2 EGFLAM EMILIN3 ENG ENGASE ENO2 ENO3 ENPEP ENPP5 ENTPD1 ENTPD5 ENTPD6 EPHA10 EPHA2 EPHB1 EPHB2 ERAP1 ERAP2 ERBB3 ESAM EVL F11 F13B F2 F7 FAHD1 FAM20B FAM3D FBP1 FCER2 FCGR3A FCGR3B FCN2 FCRL1 FCRL4 FCRLB FGF2 FGF7 FGG FJX1 FLII FLT4 FN1 FOLR3 FRZB FUT3 FUT5 GABARAPL2 GALNT16 GAS1 GAS6 GBP1 GCA GCLM GDI2 GGH GLCE GLRX2 GNLY GNPNAT1 GNPTG GNRH2 GP6 GPC5 GPNMB GPT GREM2 GSTA1 GSTM3 GSTM4 GSTO1 GUK1 HAPLN4 HEBP1 HINT1 HK2 HK3 HRG HS3ST3B1 HTATIP2 HTRA1 HYAL1 ICAM1 ICOSLG IDUA IFNAR1 IFNLR1 IGF1R IGFALS IGFBP3 IGFBP7 IGLL1 IL11RA IL16 IL17RA IL18R1 IL1R1 IL1RN IL20RA IL6R IL7R INHBB INHBC INPP5B IRAG1 ISG15 ISLR2 ITIH1 ITIH5 JAG1 JAM3 JUND KDR KIR2DL3 KLK10 KLK11 KLK13 KLK15 KLK8 KNG1 LAMC2 LANCL1 LARGE1 LBP LEFTY2 LEPR LGALS2 LGALS9 LGALSL LILRA2 LILRA5 LILRB2 LILRB3 LILRB5 LINGO1 LMAN2 LRIG1 LRRC32 LRRC4C LTA4H LTBP4 LYN MANBA MANEA MANSC4 MAPK3 MASP1 MATN3 MAX MDGA1 MDGA2 MESD MET METTL24 MFAP4 MGAT4C MICA MICB MLN MMP1 MMP10 MMP8 MPO MRC1 MSR1 MST1 MUC16 MX1 MYOC NAAA NAGK NAGPA NAP1L4 NAXE NBL1 NCF1 NCR3 NDST1 NEGR1 NEK7 NELL1 NEO1 NFASC NID2 NLGN1 NOG NPNT NPTX1 NQO1 NRP2 NTN4 NTRK2 NTRK3 NUCB1 NUDT9 OGN OLA1 OPRPN OVCA2 P4HB PAM PARK7 PCDH10 PCOLCE PCSK7 PCYOX1 PDCD5 PDCD6IP PDE5A PEAR1 PF4 PGLS PGP PILRA PIP4K2A PLA2G2A PLA2R1 PLAU PLCG1 PLCG2 PLG PLTP PLXNB2 PLXND1 PMM2 PNP POGLUT3 POMGNT2 PPCS PPIC PPID PPIE PPME1 PRDX1 PRDX6 PREP PRKCB PROC PROK2 PRSS1 PRSS2 PRSS57 PRXL2A PSAP PSMB4 PTGFRN PTK7 PTN PTPRJ PYGL QPCT RAB21 RAB6B RAC1 RBM17 RECQL REG3G RHOC RIDA RNASE2 RNASE3 RNASE6 RNASET2 RSPO1 RSPO3 RTN4R S100A14 S100A16 S100A7 SAA1 SAR1A SBDS SCARA5 SCARF1 SCARF2 SELENOW SELL SEMA3C SEMA3G SEMA4A SEMA6B SERPINA1 SERPINA12 SERPINA4 SERPINA5 SERPINB13 SERPINB5 SERPINE1 SERPINE2 SERPINF1 SERPINF2 SERPING1 SERPINH1 SEZ6L SFRP1 SFTPD SH3BGRL3 SHANK3 SHH SHMT1 SIGLEC14 SIGLEC15 SIGLEC5 SIGLEC7 SIGLEC9 SIRPA SLAMF7 SLIT2 SMAP1 SMPDL3A SNUPN SNX1 SOD3 SPARCL1 SPINK1 SPINK7 SPINT1 SPINT3 SPON2 SRL ST3GAL1 ST6GALNAC6 ST8SIA6 STAT1 STAT3 STMN1 STX7 SVEP1 SWAP70 TAGLN2 TAPBP TARS1 TAX1BP3 TBCB TCN2 TESC TFF2 TFPI TFPI2 THBS2 THBS4 THSD1 TIMP3 TIMP4 TMEM132B TMEM190 TNFRSF17 TNFRSF1A TNFRSF1B TNFRSF6B TNFSF12 TNFSF14 TNXB TP53I3 TPI1 TPSB2 TPST2 TREM1 TREM2 TXNDC12 TXNDC15 TXNDC5 TYMP UCMA UGDH ULBP3 UNC45A UNC5C UNC5D UPP1 VEGFC VNN2 VSIR VWA1 WARS1 WFDC1 WFIKKN2 XPNPEP1 XXYLT1 YWHAZ ZFAND1

Column: mmc11.xlsx-ST11_sex-spe-MR-Unnamed_1
Caption: pairs in African ancestry showed robust evidence of difference in MR estimates between sexes (**Table S11**)  Table S11. The 15 protein-disease associations with distinguished male- and female-specific MR estimates, related to STAR Methods
Genes (8): CPA4 ERAP1 FCRL3 FMOD IL17RA IL36R NQO1 SAA1

Column: mmc5.xlsx-ST4_pQTL-Zheng-rep-Unnamed_2
Caption: of 289 proteins in up to 6,000 Europeans were selected from Zheng et al.6 (**Table S4**)  Table S4. The European pQTLs selected as genetic instruments for the replication Mendelian randomization, related to STAR Methods
Genes (282): ABO ACE ACP1 ACP6 ADAM23 ADGRE2 ADH5 AGRP ANGPTL1 ANXA2 AOC1 AP1G2 APOF APOH ASIP ASPN ATP1B2 BPI C1QC C1QL1 C1QTNF5 C3 C7 C9 CA1 CA13 CACNA2D3 CALCOCO2 CASP3 CBLN4 CBR1 CCDC126 CCL16 CCL5 CCN4 CD109 CD14 CD200R1 CD274 CD33 CD55 CD59 CDON CFH CFHR4 CFHR5 CFI CHIT1 CHL1 CHRDL2 CHST12 CLEC11A CLEC1B CLEC3B CLMP CLPS COL18A1 COLEC11 COLEC12 CPA4 CPB2 CPNE1 CPXM1 CREB3L4 CRELD1 CRHBP CROT CRTAC1 CRYZ CST4 CTSS CXCL1 CYB5D2 DEFB1 DKK3 DLK1 DPP7 DPT ECH1 ECM1 EFEMP1 EMILIN3 ENPP5 ENTPD1 ENTPD5 EPHA2 EPHB2 ERAP1 ERAP2 ESAM F10 F11 F13B F5 F7 FAM3D FCER2 FCGR3B FCN2 FCRL1 FCRL3 FCRL4 FGF2 FLT4 FN1 FRZB FUT3 FUT5 FUT8 GALNT16 GDI2 GGH GLCE GLRX2 GNLY GNPTG GNRH2 GP6 GPC5 GPNMB GSTA1 GSTM3 GSTO1 HRG ICAM1 ICOSLG IDUA IFNAR1 IFNLR1 IGFBP3 IGFBP7 IGLL1 IL11RA IL16 IL17RA IL18R1 IL1R1 IL1R2 IL1RN IL33R IL36R IL6R IL7R INPP5B ISG15 ISLR2 ITIH1 ITIH5 JAM3 KDR KLK10 KLK11 KLK13 KLK8 KLKB1 KNG1 LAMC2 LANCL1 LBP LEPR LGALS2 LGALS9 LILRA5 LILRB2 LILRB5 LRRC4C MANBA MANEA MANSC4 METTL24 MMP1 MMP10 MMP8 MPO MST1 NAAA NAGK NAGPA NEGR1 NELL1 NEO1 NFASC NID2 NOG NPNT NPTX1 NQO1 NRP2 NTN4 NTRK3 NUDT9 PAM PCOLCE PCSK7 PCYOX1 PDCD5 PDE5A PEAR1 PLA2G2A PLA2R1 PLAU PLG PLXNB2 POGLUT3 POMGNT2 PPID PPIE PRCP PRDX6 PREP PROC PROK2 PRSS57 PSAP PTGFRN PTN QPCT RAB6B RARRES1 RECQL REG3G RIDA RNASE2 RNASE3 RNASE6 RSPO3 RTN4R S100A7 SAA1 SCARA5 SCARF1 SCARF2 SELL SEMA3G SERPINA1 SERPINA4 SERPINE2 SERPINF1 SERPINF2 SERPING1 SHANK3 SHMT1 SIGLEC14 SIGLEC7 SIGLEC9 SIRPA SLAMF7 SMPDL3A SOD3 SPARCL1 SPINK1 SPINT3 SPON2 SRL ST3GAL1 ST6GALNAC6 SVEP1 SWAP70 TCN2 THBS2 THBS4 THSD1 TIMP3 TIMP4 TMEM190 TNFRSF1B TNFRSF6B TNFSF14 TPST2 TREM1 TREM2 TXNDC15 TYMP UCMA ULBP3 UNC5C UNC5D VEGFC WARS1 WFDC1 WFIKKN2 XXYLT1

Column: mmc9.xlsx-ST9B_MR-assoc-pleiotropic_P-Unnamed_2
Caption: none of the effects in Africans showed evidence of being influenced by directional pleiotropy (**Table S9**)  Table S9. Protein-disease associations passed FDR < 0.05/p < 0.05 but with evidence of horizontal pleiotropy in European ancestry, related to STAR Methods
Genes (16): CD109 CD68 F10 FCGR3A FGG FUT8 GSTO1 IL1R2 IL1RN IL33R KLB MST1 PRCP S100A7 SERPINA1 TAPBP

Column: mmc19.xlsx-ST19_MR_methods_comparison-Unnamed_2
Caption: statistical power and accuracy among these methods in a drug target MR setting (see **Table S19**)  Table S19. Comparison with other MR methods on results of 16 prioritized protein-disease pairs, related to STAR Methods
Genes (8): ABO ACE F11 IL7R KLKB1 SERPINE2 SERPINF1 TNFSF12

Column: mmc16.xlsx-ST16A_trans-ancestry-MR-compare-Unnamed_2
Caption: protein-disease pairs, we identified 7 pairs with MR signals in both ancestries (Figure 4A; **Table S16**)  Table S16. Trans-ancestry/European-specific/African-specific protein-disease associations with FDR < 0.05 in both ancestries in the trans-ancestry MR comparison, related to STAR Methods
Genes (7): ABO FCRL4 GSS PROC SCARA5 SERPINE2 TNFSF8
